Gene lists read by software from the paper's tables and supplementary files (Rummagene). Names were converted to human gene symbols, whatever the organism studied; row order is not kept.

Genes (72): FAU, RPL10, RPL10A, RPL12, RPL13A, RPL14, RPL15, RPL17, RPL18, RPL18A, RPL19, RPL21, RPL22, RPL23, RPL23A, RPL24, RPL26, RPL27, RPL27A, RPL3, RPL30, RPL31, RPL32, RPL34, RPL35, RPL36, RPL36A, RPL37, RPL39, RPL4, RPL41, RPL5, RPL6, RPL7, RPL7A, RPL8, RPL9, RPLP0, RPLP1, RPS10, RPS11, RPS12, RPS13, RPS14, RPS15, RPS15A, RPS16, RPS17, RPS18, RPS19, RPS2, RPS20, RPS21, RPS23, RPS24, RPS25, RPS26, RPS27, RPS27A, RPS28, RPS29, RPS3, RPS3A, RPS4X, RPS4Y1, RPS5, RPS6, RPS7, RPS8, RPS9, RPSA, UBA52
Column: Table1.XLSX-table1-ribosomalProteins
Caption: Click here for additional data file

Genes (36): DNA2, FEN1, LIG1, MCM2, MCM3, MCM4, MCM5, MCM6, MCM7, PCNA, POLA1, POLA2, POLD1, POLD2, POLD3, POLD4, POLE, POLE2, POLE3, POLE4, PRIM1, PRIM2, RFC1, RFC2, RFC3, RFC4, RFC5, RNASEH1, RNASEH2A, RNASEH2B, RNASEH2C, RPA1, RPA2, RPA3, RPA4, SSBP1
Column: Table1.XLSX-table1-dna_replication
Caption: Click here for additional data file

Genes (43): POMP, PSMA1, PSMA2, PSMA3, PSMA4, PSMA5, PSMA6, PSMA7, PSMA8, PSMB1, PSMB10, PSMB11, PSMB2, PSMB3, PSMB4, PSMB5, PSMB6, PSMB7, PSMB8, PSMB9, PSMC1, PSMC2, PSMC3, PSMC4, PSMC5, PSMC6, PSMD1, PSMD11, PSMD12, PSMD13, PSMD14, PSMD2, PSMD3, PSMD4, PSMD6, PSMD7, PSMD8, PSME1, PSME2, PSME3, PSME4, PSMF1, SEM1
Column: Table1.XLSX-table1-proteasome
Caption: Click here for additional data file

Genes (126): ACIN1, ALYREF, AQR, BCAS2, BUD31, CCDC12, CDC40, CDC5L, CHERP, CRNKL1, CTNNBL1, CWC15, DDX23, DDX39B, DDX42, DDX46, DDX5, DHX15, DHX16, DHX38, DHX8, EFTUD2, EIF4A3, HNRNPA1, HNRNPA1L2, HNRNPA3, HNRNPC, HNRNPK, HNRNPM, HNRNPU, HSPA1A, HSPA1B, HSPA1L, HSPA2, HSPA6, HSPA8, ISY1, LSM2, LSM3, LSM4, LSM5, LSM6, LSM7, LSM8, MAGOH, MAGOHB, NCBP1, NCBP2, PCBP1, PHF5A, PLRG1, PPIE, PPIH, PPIL1, PQBP1, PRPF18, PRPF19, PRPF3, PRPF31, PRPF38A, PRPF38B, PRPF4, PRPF40A, PRPF40B, PRPF6, PRPF8, PUF60, RBM17, RBM22, RBM25, RBM8A, RBMX, SART1, SF3A1, SF3A2, SF3A3, SF3B1, SF3B2, SF3B3, SF3B4, SF3B5, SF3B6, SLU7, SMNDC1, SNRNP200, SNRNP27, SNRNP40, SNRNP70, SNRPA, SNRPA1, SNRPB, SNRPB2, SNRPC, SNRPD1, SNRPD2, SNRPD3, SNRPE, SNRPF, SNRPG, SNU13, SNW1, SRSF1, SRSF10, SRSF2, SRSF3, SRSF4, SRSF5, SRSF6, SRSF7, SRSF8, SRSF9, SYF2, TCERG1, THOC1, THOC2, THOC3, TRA2A, TRA2B, TXNL4A, U2AF1, U2AF2, U2SURP, USP39, WBP11, XAB2, ZMAT2
Column: Table1.XLSX-table1-spliceosome
Caption: Click here for additional data file

Genes (29): POLR1A, POLR1B, POLR1C, POLR1D, POLR1E, POLR1H, POLR2A, POLR2B, POLR2C, POLR2D, POLR2E, POLR2F, POLR2G, POLR2H, POLR2I, POLR2J, POLR2J2, POLR2J3, POLR2K, POLR2L, POLR3A, POLR3B, POLR3C, POLR3D, POLR3F, POLR3G, POLR3GL, POLR3H, POLR3K
Column: Table1.XLSX-table1-rna_polymerase
Caption: Click here for additional data file

Genes (357): ACTL6A, ACTR6, ALYREF, ANAPC4, ANAPC5, AP2S1, AQR, ARCN1, ARL5B, ATP6V0D1, ATXN7, BIRC6, BOP1, BPNT2, BPTF, BRIX1, C11orf24, CAP1, CCNG1, CCNK, CCT3, CCT4, CCT5, CCT6A, CCT7, CCT8, CDC40, CDC5L, CDK17, CHD4, CHMP2A, CILK1, CLTC, COPA, COPB1, COPB2, COPE, COPS2, COPS4, COPS6, COPS8, COPZ1, COX10, CPSF2, CPSF3, CSE1L, CTDNEP1, DARS1, DDB1, DDX18, DDX21, DDX46, DDX49, DDX51, DDX54, DKC1, DLG5, DNAJC1, DNM2, DNTTIP2, DYNC1H1, DYNC1I2, DYNC2I1, EEF2, EFTUD2, EIF1AX, EIF2B2, EIF2B3, EIF2B4, EIF2S2, EIF3A, EIF3B, EIF3C, EIF3D, EIF3E, EIF3F, EIF3G, EIF3H, EIF3I, EIF4A3, EIF4E, EIF5B, EIF6, ERAP1, ERH, ETF1, EXOSC10, FDPS, FLAD1, FTSJ3, GABPA, GAPDH, GAR1, GEMIN2, GFUS, GLYR1, GMPS, GNL3, GTF3C4, HAUS1, HAUS7, HEATR1, HNRNPC, HNRNPK, HNRNPL, HNRNPM, HNRNPU, HPS5, HSPA9, HSPE1, IARS2, IFT25, IMP4, INCENP, INTS9, IQGAP1, ISCU, JADE3, JMJD1C, KARS1, KICS2, KPNB1, KRAS, LARS2, LIAS, LSM4, LSM6, LUC7L3, LZIC, MAPK6, MAPKAP1, MED12, MED14, MED30, MMAB, MRPS31, MSANTD3, MTFMT, MTREX, MTX1, NAA10, NAA38, NACA, NAPA, NAPG, NCBP1, NEDD8, NPTN, NT5C2, NUDT21, NUP133, NUP205, NUP54, NUP58, NUP93, NUP98, NUTF2, NXF1, OPA1, PABPN1, PAFAH1B1, PAPOLA, PARN, PCBP1, PCBP2, PDE8A, PDHA1, PFDN2, PFN1, PHB1, PHB2, PHF5A, PHYH, PLAGL2, POLR1B, POLR2D, POLR2F, POLR2I, POP5, PPIE, PPP2R1A, PPP2R2D, PPP5C, PREB, PRKAA1, PRKAB2, PRKDC, PRPF18, PRPF19, PRPF3, PRPF31, PRPF38A, PRPF8, PRUNE1, PSMA1, PSMA2, PSMA3, PSMA4, PSMA6, PSMB2, PSMB3, PSMB5, PSMB6, PSMC1, PSMC2, PSMC3, PSMC4, PSMD1, PSMD11, PSMD12, PSMD13, PSMD2, PSMD4, PSMD7, RAN, RANBP2, RBM14, RBM17, RBM22, RBM25, RBMX, RILPL2, RNF139, RPA1, RPA2, RPL10, RPL10A, RPL11, RPL12, RPL13, RPL13A, RPL14, RPL18, RPL18A, RPL19, RPL23A, RPL24, RPL26, RPL27, RPL3, RPL30, RPL31, RPL32, RPL34, RPL35, RPL35A, RPL36, RPL37, RPL37A, RPL38, RPL4, RPL5, RPL6, RPL7, RPL7A, RPLP0, RPLP2, RPN2, RPP38, RPP40, RPS11, RPS12, RPS13, RPS14, RPS15, RPS15A, RPS17, RPS18, RPS19, RPS20, RPS24, RPS25, RPS26, RPS27A, RPS3, RPS3A, RPS4X, RPS5, RPS6, RPS7, RPS8, RPS9, RPSA, RRM1, RRM2B, RTF1, RTRAF, RUVBL1, RUVBL2, SDAD1, SF3A1, SF3A2, SF3B1, SF3B2, SF3B3, SF3B4, SF3B5, SFPQ, SKIC8, SLC25A43, SMC1A, SMC3, SNRNP200, SNRNP27, SNRPB, SNRPC, SNRPD1, SNRPD2, SNU13, SNW1, SON, SRBD1, SRCAP, SRFBP1, SRRT, SRSF1, SRSF3, SSR1, STRN, SUPT5H, SUPT6H, SUPV3L1, TBC1D25, TBCE, TCERG1, TDRD3, TFIP11, THOP1, TIMM10, TOMM40, TPR, TRIR, TRRAP, TSEN2, TUBA1B, TUBB, TUBGCP2, U2AF1, U2AF2, UBA1, UBB, UBL4A, USP39, VCP, VTA1, WDR12, WDR33, XAB2, XIAP, XPO1, YY1, ZBTB48, ZC3H13, ZC3H18, ZFR, ZNF160, ZNF207
Column: Table1.XLSX-table1-IN_CURATED_BAGEL_REF_SET
Caption: Click here for additional data file

Genes (546): AAMP, ABCB7, ABCE1, ACTR10, ACTR2, AFG3L2, ALG11, ALYREF, ANAPC1, ANAPC2, ANAPC4, ANAPC5, ANKLE2, AQR, ARCN1, ARL2, ATP2A2, ATP6V0C, ATP6V0D1, ATP6V1A, ATP6V1B2, ATP6V1E1, AURKB, BANF1, BCAS2, BCL2L2-PABPN1, BIRC5, BRF1, BRF2, BRIX1, BUB3, BUD23, CACTIN, CARS1, CCNK, CCT2, CCT3, CCT5, CCT6A, CCT7, CCT8, CDC123, CDC16, CDC20, CDC23, CDC27, CDC45, CDC5L, CDC6, CDC7, CDC73, CDK1, CDK11A, CDK9, CDT1, CENPC, CENPK, CENPM, CENPN, CENPW, CFAP298, CHAF1B, CHEK1, CHMP2A, CIAO3, CKAP5, CLP1, COPA, COPB1, COPB2, COPS2, COPS5, COPZ1, CPSF2, CPSF3, CRNKL1, CSE1L, CSTF3, CTCF, CTDP1, CWC22, DAD1, DARS1, DBR1, DDB1, DDX10, DDX18, DDX47, DDX54, DDX56, DHDDS, DHFR2, DHX15, DHX16, DHX37, DHX8, DHX9, DTL, DTYMK, DUT, DYNC1H1, DYNC1I2, ECD, EEF1A1, EEF2, EFTUD2, EIF1, EIF1AX, EIF2B2, EIF2B3, EIF2B4, EIF2B5, EIF2S1, EIF2S2, EIF2S3, EIF3A, EIF3B, EIF3D, EIF3F, EIF3I, EIF4A3, EIF4E, EIF5, ELL, ELOC, EPRS1, ERCC3, ERH, ESPL1, EXOSC3, EXOSC7, FAM86B1, FARSA, FARSB, FBXO5, FCF1, GBF1, GINS1, GINS2, GNL3, GPN1, GPN2, GRPEL1, GSPT1, GTF2A2, GTF2B, GTF2E1, GTF2E2, GTPBP4, H2AC14, H2AC17, H2BC13, H2BC15, H2BC3, H2BC9, HAUS1, HAUS3, HAUS4, HAUS7, HCFC1, HEATR1, HINFP, HNRNPC, HNRNPK, HNRNPL, IARS1, IGBP1, IMP3, INCENP, INTS11, INTS2, INTS4, INTS9, ISCU, KANSL2, KARS1, KAT8, KIF11, KIF23, KIN, KPNB1, KRTAP4-11, KRTAP5-10, KRTAP5-6, KRTAP9-4, LARS1, LCE1A, LCE1E, LCE1F, LSM2, LSM3, LSM4, LSM5, LSM7, LUC7L3, MAD2L1, MAK16, MASTL, MCM2, MCM3, MCM3AP, MCM5, MCM6, MCM7, MDN1, MED11, MED20, MED27, MED28, MED30, MED31, MED4, MED6, MEPCE, MFAP1, MPHOSPH10, MTBP, MTREX, MZT1, NAA38, NAA50, NAPA, NARS1, NAT10, NCAPG, NCBP1, NCBP2, NDC80, NEDD1, NEDD8, NIFK, NIP7, NKAP, NMD3, NOL10, NOP16, NOP56, NOP58, NPIPA5, NPLOC4, NRDE2, NRF1, NSA2, NSF, NSL1, NUBP1, NUDT21, NUF2, NUP133, NUP155, NUP160, NUP214, NUS1, NUTF2, ORC6, PAFAH1B1, PAM16, PCBP1, PCID2, PCNA, PDCD7, PES1, PFDN2, PGAM4, PHAX, PHB1, PHB2, PISD, PKMYT1, PLK1, PMF1-BGLAP, POLA2, POLD1, POLD2, POLD3, POLE, POLR1B, POLR1F, POLR2A, POLR2B, POLR2C, POLR2D, POLR2E, POLR2F, POLR2G, POLR2H, POLR2I, POLR2K, POLR2L, POLR3A, POLR3B, POLR3F, PPIL2, PPP1CB, PPWD1, PRC1, PRELID1, PRELID3B, PRMT1, PRPF19, PRPF38A, PRPF38B, PRPF4, PRPF40A, PRPF6, PRPF8, PSMA1, PSMA2, PSMA3, PSMA4, PSMA5, PSMA6, PSMA7, PSMB1, PSMB2, PSMB3, PSMB4, PSMB5, PSMB6, PSMB7, PSMC1, PSMC3, PSMC4, PSMC6, PSMD1, PSMD11, PSMD12, PSMD14, PSMD2, PSMD3, PSMD6, PUF60, PWP2, RABGGTB, RACGAP1, RACK1, RAD51, RAN, RANGAP1, RBBP6, RBM14, RBM17, RBM25, RBMX, RBX1, RCC1, RFC4, RFC5, RGPD6, RIOK1, RIOK2, RNF113A, RNGTT, RNPS1, RPA1, RPA2, RPA3, RPAP1, RPF2, RPL10A, RPL11, RPL12, RPL13, RPL13A, RPL14, RPL15, RPL17, RPL18, RPL18A, RPL19, RPL21, RPL22, RPL23, RPL23A, RPL26, RPL27, RPL27A, RPL3, RPL30, RPL31, RPL32, RPL34, RPL35, RPL35A, RPL36, RPL36A, RPL37A, RPL38, RPL4, RPL5, RPL6, RPL7, RPL7L1, RPL8, RPLP0, RPLP1, RPLP2, RPS11, RPS12, RPS13, RPS14, RPS15, RPS15A, RPS16, RPS18, RPS19, RPS2, RPS20, RPS21, RPS23, RPS24, RPS27A, RPS28, RPS3, RPS4X, RPS5, RPS6, RPS7, RPS8, RPS9, RPSA, RRM1, RRM2, RRN3, RSL1D1, RSL24D1, RTF2, RUVBL2, SACM1L, SAP18, SAP30BP, SART3, SCFD1, SDAD1, SDE2, SEC13, SEC61G, SF1, SF3A1, SF3A2, SF3A3, SF3B2, SF3B3, SF3B4, SF3B5, SF3B6, SFPQ, SLU7, SMC4, SMU1, SNAPC1, SNAPC3, SNRNP200, SNRNP27, SNRNP70, SNRPA1, SNRPB, SNRPD1, SNRPD2, SNRPD3, SNRPE, SNRPF, SNRPG, SNU13, SNW1, SPC24, SPC25, SPDL1, SPOUT1, SRP19, SRP54, SRSF1, SRSF2, SRSF3, SRSF7, SS18L2, SSRP1, SSU72, SUPT16H, SUPT6H, SYMPK, TARS1, TCP1, TFIP11, THOC2, THOC3, THOC5, TICRR, TNPO3, TOMM40, TONSL, TOP1, TOP2A, TOP3A, TOPBP1, TRAPPC11, TRAPPC2, TRAPPC3, TRAPPC8, TRMT112, TSG101, TSR2, TTC1, TTC27, TUBA1C, TUBB, TUBG1, TUBGCP2, TUBGCP3, TUBGCP4, TUT1, TXNL4A, U2AF1, U2AF2, U2SURP, UBA1, UBA52, UBB, UBE2I, UBL5, UBTF, UFD1, UPF1, UPF2, USP39, USPL1, UTP15, UTP20, UXT, VARS1, VCP, VPS25, VPS28, WARS1, WDR12, WDR33, WDR43, WDR70, WDR75, WEE1, XAB2, XRCC6, YARS1, YBX1, YJU2, ZNG1A
Column: Table1.XLSX-table1-predicted_as_PANCAN_CoreFitness_Nature_ADAM
Caption: Click here for additional data file

Genes (622): AARS1, ACTL6A, ACTR2, AFG2B, AFG3L2, AIRIM, ALDOA, ALG1, ALG11, ALG13, ALG14, ALG2, ANAPC11, ANAPC2, ANAPC4, ANKLE2, ARCN1, ARIH1, ARL2, ARMC7, ATP1A1, ATP2A2, ATP6AP1, ATP6AP2, ATP6V0B, ATP6V0C, ATP6V1A, ATP6V1B2, ATP6V1F, ATP6V1G1, AURKB, BIRC5, BMS1, BOP1, BRF2, BRIX1, BUB1B, BUB3, BUD23, BUD31, BYSL, CACTIN, CAPZB, CARS1, CCNA2, CCT2, CCT3, CCT4, CDC123, CDC16, CDC20, CDC23, CDC27, CDC45, CDC5L, CDC6, CDC7, CDCA5, CDCA8, CDIPT, CDK1, CDK11A, CDK7, CDK9, CDT1, CENATAC, CENPK, CENPN, CENPW, CFAP298, CHAF1B, CHD4, CHEK1, CHERP, CHMP2A, CHMP6, CIAO1, CIAO2B, CIAO3, CIAPIN1, CKAP5, CLNS1A, CLP1, CLTC, CNOT3, COG3, COPA, COPB1, COPB2, COPG1, COPS4, COPS5, COPS6, COPZ1, CPSF1, CPSF2, CPSF4, CRCP, CRNKL1, CSNK2B, CSTF1, CTCF, CWC22, DAD1, DBR1, DCTN5, DCTN6, DDB1, DDX10, DDX41, DDX42, DDX47, DDX49, DDX54, DDX55, DDX56, DHDDS, DHPS, DHX15, DHX33, DHX37, DHX8, DKC1, DMAP1, DNAJC17, DNM2, DONSON, DPAGT1, DPH3, DTL, DTYMK, DUT, DUX4, DYNC1H1, DYNC1I2, DYNLRB1, ECT2, EEF1A1, EEF1G, EEF2, EIF1AD, EIF1AX, EIF2B2, EIF2B3, EIF2S1, EIF2S3, EIF3A, EIF3B, EIF3CL, EIF3D, EIF3E, EIF3G, EIF3I, EIF4A1, EIF4A3, EIF5, ELOB, ELP3, ELP5, ELP6, EPRS1, ERH, ESPL1, ETF1, EXOSC4, EXOSC6, EXOSC8, FARSB, FAU, FBL, FCF1, FNTB, FOXD4, GAPDH, GEMIN5, GGPS1, GINS1, GINS2, GINS3, GINS4, GPN1, GPN2, GPN3, GRB2, GSPT1, GTF2A2, GTF2B, GTF2E1, GTF3A, GTPBP4, GUK1, H2BC11, HARS1, HAUS1, HAUS5, HAUS6, HAUS7, HCFC1, HEATR1, HNRNPK, HNRNPM, HNRNPU, HSPA5, HSPA9, HSPD1, HSPE1, HYOU1, IARS1, IARS2, IK, IMP3, IMP4, INCENP, INTS1, INTS11, INTS3, INTS4, INTS9, ISCU, ISY1, KARS1, KIF11, KIF18A, KIF23, KPNB1, KRI1, LETM1, LONP1, LRR1, LSM2, LSM7, LSM8, LTO1, LUC7L3, LYRM4, MAD2L2, MAK16, MASTL, MCM2, MCM4, MCM5, MCM7, MDN1, MED11, MED30, MED8, METTL16, MFAP1, MIS18A, MIS18BP1, MMS22L, MRPL21, MTBP, MTOR, MTREX, MYC, NAA10, NAA50, NACA, NARS1, NCAPG, NCBP1, NCBP2, NDC80, NEDD1, NEDD8, NELFB, NFS1, NIFK, NIP7, NMD3, NOB1, NOC3L, NOC4L, NOL10, NOL6, NOP10, NOP16, NOP2, NOP56, NOP58, NPIPB6, NPLOC4, NSF, NUDT21, NUF2, NUP133, NUP205, NUP43, NUP85, NUP93, NUS1, NUTF2, NVL, OGT, OIP5, ORC6, OSGEP, PABPN1, PAFAH1B1, PAK1IP1, PAM16, PCBP1, PCBP2, PCF11, PCNA, PDAP1, PDCD11, PDCD2, PDRG1, PELP1, PFDN2, PFDN6, PHB1, PHF5A, PLK1, PMPCA, PMPCB, POLD3, POLE, POLE2, POLR1A, POLR1B, POLR1C, POLR2B, POLR2C, POLR2D, POLR2E, POLR2G, POLR2I, POLR2K, POLR2L, POLR3A, POLR3B, POLR3H, POLR3K, POP5, PPA1, PPAN, PPP1R10, PPP1R8, PPP4C, PPWD1, PRC1, PRELID1, PRIM1, PRMT1, PRMT5, PRPF19, PRPF31, PRPF38A, PRPF38B, PRPF6, PRPF8, PSMA1, PSMA2, PSMA3, PSMA4, PSMA5, PSMA6, PSMA7, PSMB2, PSMB3, PSMB4, PSMB5, PSMB6, PSMC3, PSMC5, PSMC6, PSMD1, PSMD13, PSMD14, PSMD2, PSMD3, PSMD4, PSMD6, PSMD7, PSMG4, PTPN23, PUF60, PWP2, RABGGTA, RABGGTB, RACGAP1, RACK1, RAD21, RAE1, RAN, RBBP5, RBM22, RBM25, RBM39, RBM8A, RCC1, RFC2, RFC3, RFT1, RMP64, RNGTT, RNMT, RNPC3, ROMO1, RPA1, RPA2, RPA3, RPAIN, RPAP1, RPL10, RPL10A, RPL11, RPL12, RPL13, RPL14, RPL15, RPL17, RPL18, RPL18A, RPL19, RPL23, RPL23A, RPL24, RPL26, RPL27, RPL27A, RPL3, RPL31, RPL32, RPL35, RPL36, RPL37, RPL4, RPL5, RPL7, RPL7A, RPL8, RPL9, RPLP0, RPLP2, RPN1, RPP21, RPP30, RPP40, RPS11, RPS12, RPS13, RPS14, RPS15, RPS15A, RPS16, RPS17, RPS18, RPS19, RPS2, RPS20, RPS24, RPS25, RPS27A, RPS28, RPS29, RPS3, RPS3A, RPS4X, RPS6, RPS8, RPS9, RRM1, RRM2, RRN3, RRP12, RSL1D1, RSL24D1, RUVBL1, RUVBL2, SAE1, SAP18, SAP30BP, SBDS, SBNO1, SDE2, SEC13, SEC61A1, SF1, SF3A1, SF3A2, SF3A3, SF3B1, SF3B2, SF3B3, SF3B4, SF3B5, SFPQ, SLC39A7, SLC7A6OS, SLU7, SMC1A, SMC2, SMC3, SMC4, SMG1, SMU1, SNAPC1, SNAPC2, SNAPC3, SNAPC5, SNRNP200, SNRNP25, SNRNP27, SNRNP70, SNRPA1, SNRPB, SNRPC, SNRPD1, SNRPD2, SNRPE, SNRPF, SNRPG, SNU13, SNW1, SOD1, SPC24, SPC25, SPOUT1, SRBD1, SRP14, SRP54, SRP72, SRSF11, SRSF2, SRSF3, SRSF7, SS18L2, SSRP1, SSU72, SUPT5H, SUPT6H, SYS1, TAF1C, TAF6, TAMM41, TANGO6, TARS1, TBC1D3B, TBCB, TBCC, TCP1, THAP1, THOC1, THOC7, TIMELESS, TIMM10, TINF2, TNPO3, TOMM22, TOMM40, TONSL, TOP2A, TOP3A, TRAPPC1, TRAPPC11, TRAPPC3, TRAPPC4, TRIAP1, TRMT112, TRNT1, TRRAP, TSR1, TSR2, TTC27, TUBB, TUBG1, TUBGCP2, TUT1, TXN, TXNL4A, U2AF2, UBA1, UBA2, UBE2M, UBL5, UBTF, UQCRH, URB1, USP36, USP5, UTP15, UTP20, UTP4, VARS1, VCP, VHL, VPS25, WARS1, WBP11, WDHD1, WDR12, WDR18, WDR3, WDR43, WDR5, WDR55, WDR7, WDR74, WDR75, WDR77, WDR82, WEE1, XAB2, XPO1, XRCC6, XRN2, YARS1, YARS2, YJU2, YKT6, YRDC, ZBTB11, ZMAT2, ZMAT5, ZNF830, ZNHIT2, ZPR1, ZRSR2
Column: Table1.XLSX-table1-predicted_as_CTspecific_CoreFitness_LIHC
Caption: Click here for additional data file

Genes (399): ABCB10, ACACA, ACLY, ACO2, ACSL3, ACTG1, ACTR5, ADNP, AHCYL1, ALG6, ALG8, AMD1, APC, ARF1, ARF6, ARHGEF7, ARMC5, ASF1A, ASH2L, ASNS, ASPM, ASS1, ATP5PF, ATXN7L3, BORCS8, BRAT1, BRMS1, BRPF1, C3orf38, C8orf33, CAB39, CAND1, CARM1, CARS2, CASC3, CCDC74B, CCNC, CDC25B, CDK12, CDK4, CDK6, CEBPA, CENPP, CEP55, CERS2, CERT1, CFLAR, CHKA, CIT, CLCC1, CNEP1R1, COA3, COA6, COG7, COIL, COP1, COPS9, COQ7, COX18, COX19, COX4I1, CPAP, CRAMP1, CTNNB1, CTU1, CYB5R4, CYFIP1, DARS2, DAXX, DCPS, DDA1, DDRGK1, DDX28, DET1, DHRSX, DHX29, DNAJC13, DOLPP1, DPF2, DPM1, DPM3, DPPA5, DPY30, DROSHA, EAF1, EAPP, EED, EFR3A, ELMO2, ELOF1, ELOVL1, ELP4, ENSA, EP300, EPC2, ESCO2, ESRRA, EXT1, EXT2, FANCF, FDX1, FECH, FERMT2, FGFR1, FIS1, FLII, FMO1, FOXA2, FOXM1, FOXRED1, FPGS, FSAF1, GABPB1, GADD45GIP1, GANAB, GATAD2A, GATB, GATC, GET4, GGNBP2, GLRX3, GMNN, GOLGA6B, GPAT2, GPI, GPX4, H3-3B, H3-5, HAPSTR1, HDAC8, HNF1A, HNF1B, HNRNPUL2, HOMER3, HSP90AB1, IBA57, ICMT, IFNLR1, IHO1, ILK, INTS10, INTS12, IPO5, IRS2, ITGAV, ITGB5, KCTD10, KDSR, KIF22, KIF2C, KMT2D, KPNA2, KRT6A, LAMTOR1, LCMT1, LIG3, LIN54, LLPH, LSM12, MAD2L1BP, MAEA, MAP2K7, MAPRE1, MARK2, MATR3, MBD3L2, MEAF6, MED19, MED24, MED25, MEMO1, MEN1, MGAT1, MIB1, MICOS13, MIMS1, MOGS, MRM2, MRM3, MRPL22, MRPL23, MRPL30, MRPL37, MRPL40, MRPL46, MRPL47, MRPL48, MRPS18C, MRPS30, MTERF3, MTERF4, MTG1, MTMR3, MTRF1L, MXRA7, MYH9, NARS2, NDE1, NDUFA1, NDUFA10, NDUFA5, NDUFA9, NDUFAF1, NDUFAF4, NDUFAF7, NDUFB11, NDUFB2, NDUFB5, NDUFB9, NDUFC1, NDUFC2, NDUFS1, NDUFS2, NDUFS7, NDUFS8, NDUFV1, NDUFV2, NFE2L2, NFKBIB, NIPBL, NISCH, NME6, NOA1, NONO, NUP50, NUP58, NXT1, ODR4, OGDH, OGFR, OR4A47, OR4F21, OR7G2, OSBP, OST4, OTUD5, OXA1L, PABIR1, PAGR1, PAK2, PARD3, PARD6B, PAXIP1, PCYT1A, PDCL, PDE12, PDE4DIP, PDS5A, PGM3, PI4KB, PIGO, PIGS, PIGV, PIK3CA, PKD1, PKN2, PMM2, PMVK, POLG, POTEI, PPAT, PPME1, PPP1R14B, PPP6R3, PRPF39, PTAR1, PTPN11, PTTG1, PXN, PYURF, RAB10, RAB7A, RABIF, RAD1, RANBP3, RBM15, RBM23, RBM33, RER1, RHEB, RHOA, RICTOR, RMND5A, RPIA, RPL22L1, RPP25L, RPRD1B, RRAGA, RREB1, SAMD4B, SCAF4, SCAF8, SCD, SCO1, SCYL1, SDHAF1, SDHB, SERF2, SETD5, SGCE, SLC25A28, SLC2A1, SLC35B2, SLC3A2, SLMAP, SMARCA4, SMARCA5, SMG7, SNAP23, SOCS3, SOS1, SOX15, SPAG5, SPATA31A7, SRD5A3, SREK1, SSB, STAG2, STEEP1, STK11, STT3A, STT3B, SUCO, SUDS3, SYNCRIP, SYVN1, TADA1, TAF1A, TAF3, TAF4, TAF5L, TAF6L, TFAP4, TFB1M, TFPT, TIMMDC1, TIPRL, TM2D2, TMED10, TMEM165, TMEM167A, TMEM41B, TMEM82, TMEM97, TOMM70, TRIP13, TRIT1, TRMT61A, TRUB2, TSC22D2, TSLIG3B, TUFM, TUSC2, TXN2, TXNDC17, TXNRD1, TYMS, UBE2C, UBE2G2, UBE2J2, UBE2O, UBE2S, UBIAD1, UCHL5, UFSP2, UGP2, UQCC1, UQCR10, USE1, USH1G, VCF2, VCPIP1, VMA21, VPS16, VPS39, VPS54, VRK1, WARS2, WASHC3, WDR48, WDR73, WHAMM, WRAP53, WWTR1, XRN1, XYLT2, YAP1, YME1L1, ZACN, ZBTB7A, ZEB1, ZFP36L1, ZFX, ZMYND8, ZNF217, ZNF511, ZNF629, ZNF638, ZNHIT1
Column: Table1.XLSX-table1-LIHC_context_specific_oncogene; Table1.XLSX-table2-MyList
Caption: Click here for additional data file

Genes (36): AHR, ANGPT4, ARMC1, ARSG, ATAD1, BIN3, CUL5, DAB2IP, DYNC2I1, EQTN, ETS1, FAM3C, H4C9, IGFL1, KEAP1, KIRREL1, KRABD4, MGST1, NCF1, NF2, PAWR, PDCD10, POTEE, PTEN, PTPN14, ROCK2, SH2D4A, SMCP, SPRED1, SPRED2, TP53, UBE2V1, VAMP5, VCX3B, ZNF611, ZNF729
Column: Table1.XLSX-table1-LIHC_context_specific_tumor_supressor_gene
Caption: Click here for additional data file

Genes (400): ABCB10, ACACA, ACLY, ACO2, ACSL3, ACTG1, ACTR5, ADNP, AHCYL1, ALG6, ALG8, AMD1, APC, ARF1, ARF6, ARHGEF7, ARMC5, ASF1A, ASH2L, ASNS, ASPM, ASS1, ATP5PF, ATXN7L3, BORCS8, BRAT1, BRMS1, BRPF1, C3orf38, C8orf33, CAB39, CAND1, CARM1, CARS2, CASC3, CCDC74B, CCNC, CDC25B, CDK12, CDK4, CDK6, CEBPA, CENPP, CEP55, CERS2, CERT1, CFLAR, CHKA, CIT, CLCC1, CNEP1R1, COA3, COA6, COG7, COIL, COP1, COPS9, COQ7, COX18, COX19, COX4I1, CPAP, CRAMP1, CTNNB1, CTU1, CYB5R4, CYFIP1, DARS2, DAXX, DCPS, DDA1, DDRGK1, DDX28, DET1, DHRSX, DHX29, DNAJC13, DOLPP1, DPF2, DPM1, DPM3, DPPA5, DPY30, DROSHA, EAF1, EAPP, EED, EFR3A, ELMO2, ELOF1, ELOVL1, ELP4, ENSA, EP300, EPC2, ESCO2, ESRRA, EXT1, EXT2, FANCF, FDX1, FECH, FERMT2, FGFR1, FIS1, FLII, FMO1, FOXA2, FOXM1, FOXRED1, FPGS, FSAF1, GABPB1, GADD45GIP1, GANAB, GATAD2A, GATB, GATC, GET4, GGNBP2, GLRX3, GMNN, GOLGA6B, GPAT2, GPI, GPX4, H3-3B, H3-5, HAPSTR1, HDAC8, HNF1A, HNF1B, HNRNPUL2, HOMER3, HSP90AB1, IBA57, ICMT, IFNLR1, IHO1, ILK, INTS10, INTS12, IPO5, IRS2, ITGAV, ITGB5, KCTD10, KDSR, KIF22, KIF2C, KMT2D, KPNA2, KRT6A, LAMTOR1, LCMT1, LIG3, LIN54, LLPH, LSM12, MAD2L1BP, MAEA, MAP2K7, MAPRE1, MARK2, MATR3, MBD3L2, MEAF6, MED19, MED24, MED25, MEMO1, MEN1, MGAT1, MIB1, MICOS13, MIMS1, MOGS, MRM2, MRM3, MRPL22, MRPL23, MRPL30, MRPL37, MRPL40, MRPL46, MRPL47, MRPL48, MRPS18C, MRPS30, MTERF3, MTERF4, MTG1, MTMR3, MTRF1L, MXRA7, MYH9, NARS2, NDE1, NDUFA1, NDUFA10, NDUFA5, NDUFA9, NDUFAF1, NDUFAF4, NDUFAF7, NDUFB11, NDUFB2, NDUFB5, NDUFB9, NDUFC1, NDUFC2, NDUFS1, NDUFS2, NDUFS7, NDUFS8, NDUFV1, NDUFV2, NFE2L2, NFKBIB, NIPBL, NISCH, NME6, NOA1, NONO, NUP50, NUP58, NXT1, ODR4, OGDH, OGFR, OR4A47, OR4F21, OR7G2, OSBP, OST4, OTUD5, OXA1L, PABIR1, PAGR1, PAK2, PARD3, PARD6B, PAXIP1, PCYT1A, PDCL, PDE12, PDE4DIP, PDS5A, PGM3, PI4KB, PIGO, PIGS, PIGV, PIK3CA, PKD1, PKN2, PMM2, PMVK, POLG, POTEI, PPAT, PPME1, PPP1R14B, PPP6R3, PRPF39, PTAR1, PTPN11, PTTG1, PXN, PYURF, RAB10, RAB7A, RABIF, RAD1, RANBP3, RBM15, RBM23, RBM33, RER1, RHEB, RHOA, RICTOR, RMND5A, RPIA, RPL22L1, RPP25L, RPRD1B, RRAGA, RREB1, SAMD4B, SCAF4, SCAF8, SCD, SCO1, SCYL1, SDHAF1, SDHB, SERF2, SETD5, SGCE, SLC25A28, SLC2A1, SLC35B2, SLC3A2, SLMAP, SMARCA4, SMARCA5, SMG7, SNAP23, SOCS3, SOS1, SOX15, SPAG5, SPATA31A7, SRD5A3, SREK1, SSB, STAG2, STEEP1, STK11, STT3A, STT3B, SUCO, SUDS3, SYNCRIP, SYVN1, TADA1, TAF1A, TAF3, TAF4, TAF5L, TAF6L, TAFAZZIN, TFAP4, TFB1M, TFPT, TIMMDC1, TIPRL, TM2D2, TMED10, TMEM165, TMEM167A, TMEM41B, TMEM82, TMEM97, TOMM70, TRIP13, TRIT1, TRMT61A, TRUB2, TSC22D2, TSLIG3B, TUFM, TUSC2, TXN2, TXNDC17, TXNRD1, TYMS, UBE2C, UBE2G2, UBE2J2, UBE2O, UBE2S, UBIAD1, UCHL5, UFSP2, UGP2, UQCC1, UQCR10, USE1, USH1G, VCF2, VCPIP1, VMA21, VPS16, VPS39, VPS54, VRK1, WARS2, WASHC3, WDR48, WDR73, WHAMM, WRAP53, WWTR1, XRN1, XYLT2, YAP1, YME1L1, ZACN, ZBTB7A, ZEB1, ZFP36L1, ZFX, ZMYND8, ZNF217, ZNF511, ZNF629, ZNF638, ZNHIT1
Column: Table1.XLSX-table2-Gene_Symbol
Caption: Click here for additional data file

Paper: PMC9136325
